Paper: PMC4831471
Gene lists read by software from the paper's tables and supplementary files (Rummagene). Names were converted to human gene symbols, whatever the organism studied; row order is not kept.

Column: MBO3-5-268-s001.docx-4-culture
Caption: Table S1. List of representatives derived from the phyla Actinobacteria, Cyanobacteria, Firmicutes, α‐, β‐, and γ‐Proteobacteria to check specificity of the two primer combinations FW2/FW5 and R1525. Table S2. DNA of the listed representatives of Myxococcales was used for optimization of annealing temperature of different primer combinations. Table S3. Primers used in this study. Table S4. All type strains of valid described myxobacterial species with DSM‐ and Accession number used for the construction of the phylogenetic core tree, representative cultures of each OTU and additional sequences with high similarity to sequences of this study. Table S5. Cultures established in this study and affiliation to OTUs based on 99% sequence similarity  Click here for additional data file
Genes (11): C3, C5, C6, C7, CD80, ENPP3, NDUFA2, NDUFA5, NDUFA6, NDUFB4, PLEKHM1
